Paper: PMC7844020 (part 3 of 3)
Source: Rummagene, which extracts columns of genes from supplementary tables. Genes are given as human symbols even where the study used another organism, and not in the table's order.

Column: 41467_2021_20892_MOESM6_ESM.xlsx-OPC3-gene
Caption: The entire list of genes can be found in Supplementary Data **1**  Supplementary Data 1
Genes (93): ACTB ADGRG1 ANP32B ANXA5 ARHGAP5 ATP1B2 ATP1B3 B2M BAALC C1orf21 CADM2 CARS1 CCND1 CD59 CD63 CD9 CNP CNTN1 COTL1 CST3 DBI DCTN3 FABP7 FGFBP3 FOS GFAP GOLIM4 GPR37L1 GPSM2 H4C3 HIP1 HLA-A HLA-B HLA-C HMGB1 HMGB2 HMGB3 HMGCS1 HMGN2 HS3ST1 IDI1 IFI16 IFI6 IGFBP5 ISG15 ITM2C KIF21A MALSU1 MGLL MRPL51 MT-ATP6 MT-ATP8 MT-ND3 MTSS1 NCAM2 NDFIP1 NSG2 NUCKS1 NUP42 PHLDA1 PLLP PLPP3 PMP2 PPIB PPP2R2B PRDX1 PTPRZ1 RAB31 RANBP1 RBP1 RBPJ RDX REV3L RGS16 S100B SAT1 SCD5 SCRG1 SEC11C SERPINE2 SFPQ SIRT2 SLC44A1 SMC4 SRI TRIB2 TRIM9 TSC22D1 TSPO TXNIP WASF1 WSCD1 WWTR1

Column: 41467_2021_20892_MOESM6_ESM.xlsx-OPC4-gene
Caption: The entire list of genes can be found in Supplementary Data **1**  Supplementary Data 1
Genes (151): ACAT2 ANP32E ANXA5 AP1S2 APEX1 APP ARHGAP5 ARL4A ARL6IP1 ATF6 ATP5IF1 BCAS1 BEX2 CA10 CADM1 CALM2 CAMK2N1 CANX CASK CCND1 CD63 CD9 CENPF CENPV CKB CLU CNN3 CNP COL11A1 CST3 CXADR DBI DCX DNER DSTN DUT DYNLL1 EDNRB EEF1A1 EGR1 EIF3E EPN2 ETV1 FABP7 FEZ1 FGF12 FGFBP3 FYN GAP43 GFAP GNG5 GOLGA8A GOLIM4 GPM6A GRIA2 H2AC25 H2AZ1 H2AZ2 H3-3A H4C3 HES1 HES5 HEY1 HLA-A HLA-B HLA-C HMGB2 HMGB3 HMGCS1 HMGN2 HSPA5 ID2 IFI6 IGFBP5 ITM2B KHDRBS3 KIF21A KIF3A LAPTM4A LIMA1 MAP1B MAP2 MIF MMP16 MT-ATP8 MYL6 NIPSNAP1 NKX2-2 NOVA1 NREP NUCB2 NUCKS1 OLIG1 PARP1 PDE4B PEA15 PHLDA1 PLP1 PLPPR1 PMP2 PPP2R2B PRDX6 PSAP RAD21 RBM3 RDX RPL10A RPL13A RPL15 RPL18A RPL21 RPL22 RPL23 RPL34 RPL36 RPL36A RPL37 RPL39 RPL41 RPL6 RPS21 RPS25 RPS27 RPS28 RPS29 RPS8 RPSA2 SCD SCD5 SDCBP SLC25A5 SMC4 SOX10 SOX4 SOX6 SPARC STMN2 TAOK3 TMEFF2 TMEM59 TMSB15A TMSB4X TPM3 TRAF4 TRIM24 TRIO TUBA1A TUBA1B UGT8 ZFP36L1 ZFP36L2

Column: 41467_2021_20892_MOESM6_ESM.xlsx-OPC5-gene
Caption: The entire list of genes can be found in Supplementary Data **1**  Supplementary Data 1
Genes (81): AFMID APOD ARHGAP5 ATCAY BCAS1 CADM2 CALD1 CDK18 CHN2 CILK1 CNP CPAP CRB1 CST3 DSTN DYNLL1 E2F3 EDNRB ENPP6 EPB41L2 ERBB3 FABP7 FAM13C FERMT1 FRMD4B FXYD6 FYN GALNT13 GFAP GNB4 GNG2 GPC3 GPR17 GRIA2 HEY1 HIPK2 ID2 IFI16 IFI6 KANK1 KIF21A LAPTM4A LCORL MBP MEIS2 MEST MOB3B MOG MPZL1 MT-ND5 MYO5A NEU4 NFASC NREP P2RX7 PFN2 PIGM PKP4 PLCB1 PLP1 PRDX1 RAB33A RIT2 RND2 RNF13 SGCD SIRT2 SLC25A5 SLC44A1 SMOC1 SOX6 SOX9 SPARC TALDO1 TMEM108 TNR TNS3 UGT8 VIM WASF1 ZFP36L1

Column: 41467_2021_20892_MOESM6_ESM.xlsx-OL1-gene
Caption: The entire list of genes can be found in Supplementary Data **1**  Supplementary Data 1
Genes (277): ACAT2 ACLY ACTB ACTG1 ACTR3 ALDH9A1 ANP32A ANP32B ANP32E ANXA5 APLP1 APLP2 APOD ARHGAP5 ARID4B ARL6IP1 ARL6IP5 ARPC5 ASCL1 ATCAY ATP6V0E2 B2M BAALC BCAN BCAS1 BCHE BEX2 C12orf57 C1orf21 CACYBP CADM2 CALM1 CALM2 CAMK2N1 CAMSAP2 CAP1 CCDC50 CCDC88A CCND1 CCND2 CCSER2 CD63 CD9 CELF2 CENPF CEP170 CFAP20 CISD1 CKB CLASP2 CLU CNIH4 CNN3 CNP CNTN1 COA6 CPAP CPE CRB1 CST3 CYRIB DEK DPYSL2 DST DSTN DUT DYNLL1 E2F3 EBP EDNRB EGR1 EIF3A EMC4 ENAH ENO1 ENPP6 EPB41L2 EPN2 ERBB3 ETV1 FABP5 FABP7 FAM13C FDFT1 FDPS FERMT1 FGF12 FHL1 FOS FRMD4B FXYD6 FYN G3BP1 GALNT13 GAP43 GFAP GNAI1 GNB4 GNG2 GNG5 GOLM1 GPC3 GPR17 GRIA2 H2AC25 H2AZ1 H2AZ2 HDGF HES1 HES6 HIP1 HIPK2 HLA-C HMGB1 HMGB2 HMGB3 HMGCS1 HMGN1 HMGN2 HNRNPF HSD17B7 HSPA5 HSPD1 ID2 IDH1 IDI1 ITM2C JPT1 JUN KANK1 KCND2 KHDRBS1 KHDRBS3 KIF21A KIF3A LAMTOR2 LAPTM4A LBR LCORL LSAMP MAP1A MAP4K4 MAP4K5 MARCKSL1 MBP MOB3B MPZL1 MRPS6 MSMO1 MT-CO1 MT-CO3 MYO10 MYO5A NAE1 NAP1L1 NBDY NCALD NCAM1 NDUFB2 NES NFASC NFIA NFIB NKX2-2 NREP NSG2 NUCKS1 PACC1 PCDH7 PCM1 PCMT1 PDIA3 PEA15 PEBP1 PFN2 PGRMC1 PHLDA1 PHYHIPL PIK3R1 PLCB1 PLP1 PLPPR1 PMP2 PNISR PPFIBP1 PPP2R2B PRDX1 PTGES3 PTMA PTN PTPRZ1 QKI RAB1A RAB31 RAB33A RAD23A RANBP1 RBM3 RBP1 RCN2 REV3L RHEB RNF13 RPL8 RPLP2 RPS19 RPS7 RTN4 S100B SAT1 SCD SCG3 SCRG1 SEC11C SELENOT SEM1 SEMA5A SEMA6D SGCD SGK1 SH3BGRL SIRT2 SLC22A17 SLC25A5 SLC44A1 SMARCA1 SMC3 SMC4 SMOC1 SMS SNRPF SNX22 SOX10 SOX6 SOX9 SPAG9 SRI SRRM1 ST3GAL5 STMN4 SUGP2 SUPT16H SYNCRIP SYT11 TAOK3 TCEAL2 TCF7L2 THRAP3 TM7SF2 TMEM59 TMEM97 TMOD1 TMSB15A TMSB4X TNFRSF21 TNR TPM4 TRIB2 TSC22D1 TSC22D4 TUBA1A TUBA1B TUBB TUBB2A UBE2D3 UBE2E1 UGT8 UPF3B WASF1 WSB1 ZCCHC17 ZEB1 ZEB2 ZFAND6 ZFYVE16 ZKSCAN1 ZNF608

Column: 41467_2021_20892_MOESM6_ESM.xlsx-OL2-gene
Caption: The entire list of genes can be found in Supplementary Data **1**  Supplementary Data 1
Genes (628): ACAT2 ACBD6 ACLY ACTB ACTG1 AKAP9 AKR1B1 ALCAM ALDH9A1 ALDOA ANGPTL2 ANK3 ANKS1B ANP32A ANP32B ANP32E ANXA5 AP2M1 APBB1 APCDD1 APLP1 APLP2 ARF4 ARHGAP35 ARHGAP5 ARHGEF7 ARID4B ARID5B ARL3 ARL6IP1 ARL6IP5 ARMCX3 ARPC5 ASCL1 ATCAY ATG12 ATP1B1 ATP1B3 ATP2B1 ATP5F1A ATP5F1B ATP5F1D ATP5MJ ATP5PD ATP6V0B ATP6V0E2 B2M B3GAT1 BAALC BACE1 BAZ2B BBX BCAN BCAS1 BCHE BEX1 BEX4 BIN1 BROX BTF3 C12orf57 C1orf21 CA10 CA14 CADM1 CADM2 CADM4 CALM1 CALM2 CAMK2N1 CAMSAP2 CAMTA1 CAP1 CBX5 CCDC167 CCDC88A CCND1 CCND2 CCSER2 CD9 CDC42SE1 CDK18 CELF2 CENPF CHN2 CILK1 CKB CLDN11 CLDND1 CLU CNDP2 CNN3 CNP CNTN1 COL11A1 COMMD6 CORO1C COX20 COX4I1 COX7C COX8A CPAP CPE CPM CRB1 CRIPT CRYL1 CST3 CTBP2 CUEDC2 CYP51A1 CYRIB DCX DDX24 DEK DGUOK DHCR7 DHX9 DIXDC1 DLG1 DNM3 DPYSL2 DPYSL3 DST DSTN DSTYK DYNC1H1 DYNC1I2 DYNLL1 DYNLRB1 E2F3 EBP EDNRB EEF1A1 EEF1B2 EEF1D EGR1 EIF3A EIF3D EIF3E EIF3H EIF4B EIF4G3 EMC6 EMC7 ENAH ENO1 ENPP6 EPB41L2 EPN2 EPS8 ERBB3 ETV1 FABP5 FABP7 FADS1 FAM131C FAM13C FAM177A1 FAU FBXO32 FBXO7 FDFT1 FDPS FEZ2 FGFBP3 FGFR1OP2 FHL1 FIS1 FMNL2 FNTA FOS FRMD4A FRMD4B FSCN1 FUBP1 FYN G3BP1 GALNT13 GAP43 GAPDH GCC2 GFAP GLTP GNAI1 GNB1 GNB4 GNG2 GNPTAB GOLGA4 GOLIM4 GPM6A GPM6B GPR155 GPR17 GPR37L1 GSTM3 GUK1 H2AZ1 H2AZ2 H4C3 HAS2 HDGF HES1 HINT1 HIP1 HIPK2 HLA-B HLA-C HMGB1 HMGB2 HMGB3 HMGCR HMGCS1 HMGN1 HMGN2 HNRNPA0 HNRNPA1 HNRNPA3 HNRNPD HNRNPF HNRNPR HNRNPU HOOK3 HSBP1 HSD17B7 HSP90AB1 HSPD1 HTATSF1 ID2 IDH1 IDI1 ILF2 INSIG1 INTS13 ITM2C ITPR2 JPT1 JUN KANK1 KCND2 KCTD12 KHDRBS1 KIAA0232 KIDINS220 KIF21A KIF3A KIF5B KTN1 LAMP1 LAMTOR2 LAPTM4A LBH LBR LCORL LRRN3 LRRTM2 LSAMP LSM3 LSM4 LSM7 LSS MACROH2A1 MAG MAGED2 MAP1LC3B MAP2 MAP4K4 MAP4K5 MAP7D1 MAPRE2 MARCKS MARCKSL1 MBP MDH2 MFSD2A MGLL MIDN MMAB MOB3B MOG MPC1 MPZL1 MRPS6 MSMO1 MT-ATP8 MTSS1 MVD MYH10 MYL12B MYL6 MYO10 MYO5A MYO6 MYRF NACA NAE1 NAP1L1 NAP1L3 NAP1L4 NAV1 NAXE NCALD NCOR2 NDFIP1 NDUFB2 NDUFB8 NDUFS2 NENF NES NFASC NFE2L2 NFIA NFIB NKAIN4 NOP53 NOVA1 NPM1 NREP NRXN1 NSG2 NUCKS1 NUCLEOLIN OAZ1 OLIG1 OSBPL1A PABPC1 PACC1 PADI2 PAFAH1B3 PAPSS1 PARK7 PARP1 PCDH11X PCDH7 PCSK1N PDHB PEA15 PEBP1 PFDN2 PFDN5 PGRMC1 PHACTR3 PHF20L1 PHLDA1 PHPT1 PIGM PIK3R1 PKP4 PLCB1 PLEKHA1 PLLP PLP1 PLPPR1 PMP2 PNPLA8 POLB POLR2J PPA1 PPIA PPM1G PPP1R12A PPP1R12B PPP2R2B PRDX1 PRDX4 PRICKLE1 PRNP PSIP1 PSMA3 PSMA7 PSMB2 PTGDS PTN PTPRO PTPRZ1 PYCR2 QDPR QKI RAB31 RAB33A RAB7A RAB9A RAC1 RACK1 RAD21 RAN RANBP1 RAP2A RASGEF1B RBP1 RBPJ RDH11 RDX REC8 REEP3 REV3L RGS16 RHEB RHOB RIMS2 RND2 RNF13 RNF144A RNF181 RPAIN RPL10 RPL10A RPL11 RPL12 RPL13 RPL13A RPL14 RPL15 RPL18 RPL18A RPL19 RPL21 RPL22 RPL23 RPL23A RPL24 RPL26 RPL27 RPL27A RPL28 RPL29 RPL3 RPL30 RPL31 RPL32 RPL34 RPL35 RPL35A RPL36 RPL37 RPL37A RPL38 RPL39 RPL4 RPL41 RPL5 RPL6 RPL7 RPL7A RPL8 RPL9 RPLP0 RPLP1 RPLP2 RPS10 RPS11 RPS12 RPS13 RPS14 RPS15 RPS15A RPS16 RPS17 RPS18 RPS19 RPS2 RPS20 RPS21 RPS23 RPS24 RPS25 RPS27 RPS27A RPS27L RPS28 RPS29 RPS3 RPS3A RPS4X RPS5 RPS6 RPS7 RPS8 RPS9 RPSA RRBP1 RSL1D1 RSRP1 RTN3 RTN4 S100B SAT1 SAT2 SBDS SC5D SCARB1 SCARB2 SCD SCD5 SCG3 SCRG1 SEC11C SECISBP2L SELENOH SELENOK SELENOT SELENOW SEMA4D SEMA5A SEMA6D SERF2 SERPINE2 SET SFT2D1 SGCD SGK1 SH3BGRL SH3BGRL3 SHISA4 SHTN1 SIRAL2 SIRT2 SKA2 SKIL SKP1 SLC12A2 SLC1A1 SLC24A2 SLC25A5 SLC25A6 SLC44A1 SLC7A14 SMARCA1 SMARCA4 SMC4 SMOC1 SMS SNRPD1 SOX10 SOX2 SOX9 SPOCK1 SRI SRP14 SS18L2 SSRP1 ST3GAL5 STMN1 STMN4 STRN STX12 STX4 SUMO1 SUMO2 SUPT16H SYT11 TALDO1 TAOK1 TAOK3 TBCB TCEAL2 TCEAL4 TCF4 TCF7L2 TECPR2 TECR TERF2IP TIMP2 TM7SF2 TM7SF3 TMCC3 TMED10 TMEM108 TMEM163 TMEM50A TMEM59 TMEM63A TMEM9 TMEM97 TMSB4X TNFRSF21 TNIK TNR TNS2 TNS3 TPI1 TPM4 TPR TPT1 TRAPPC2L TRIB2 TRIM2 TSC22D1 TSC22D4 TSPAN3 TSPAN7 TTYH1 TUBA1A TUBA1B TUBB TUBB2A TUBB2B TXN TXNDC17 UBA52 UBE2V2 UBL3 UCHL1 UGT8 UPF3B UQCRFS1 UQCRH VAMP2 VPS28 WASF1 WSB1 XRN2 YBX1 YWHAB YWHAZ ZCCHC17 ZEB1 ZEB2 ZFAND5 ZFP36L2 ZFYVE16 ZKSCAN1 ZNF22 ZNF24 ZNF488 ZNF608 ZNF706

Column: 41467_2021_20892_MOESM6_ESM.xlsx-Astro_1-gene
Caption: The entire list of genes can be found in Supplementary Data **1**  Supplementary Data 1
Genes (385): ACAT2 ACO2 ACTB ACTG1 ADAM9 ADAR ADD3 ADK AGT AHCYL1 AK2 ALCAM ALDOA ANOS1 ANP32B ANXA5 ANXA6 AP1S2 APC APLP2 APP AQP4 ARID4B ARL4A ATCAY ATP1A2 ATP1B2 ATP2B4 ATXN7L3B B2M BAALC BAZ2B BCAN BCAS1 BDH2 BEX1 BEX2 BTG2 C12orf57 C1orf198 CA10 CA2 CADM2 CADM4 CALM1 CALM3 CALU CAMK2N1 CAMTA1 CANX CCDC80 CCND1 CCT8 CD59 CD63 CD99 CDC42BPA CENPF CENPV CEP170 CHD7 CHURC1 CKB CLU CNBP CNN3 CNP CNTN1 COX8A CRMP1 CRYAB CST3 CTNNA1 CTNND2 CTSB CXXC5 DAAM1 DARS1 DCLK1 DCLK2 DCTN3 DCX DDR1 DDX5 DEK DKK3 DNER DNM3 DNMT1 DPYSL3 DST DSTN DTD1 DTNA DYNLL1 EDNRB EEA1 EEF1B2 EGR1 EIF2AK2 EIF3E EIF3H EIF4A2 EIF5A ENAH EPB41L2 EPN2 ETV1 EZR F3 FABP5 FABP7 FAM171B FBXO7 FDFT1 FERMT2 FEZ2 FHL1 FKBP1A FOS FTH1 FUBP1 FUS FXYD6 FYN GABARAPL2 GAP43 GFAP GLUD1 GNG2 GNG4 GNG5 GNPTG GOLM1 GPM6A GRIA2 GSTM3 GTF2H5 H2AC25 H2AZ1 H2AZ2 H3-3A H4C3 HACD3 HADHB HDAC2 HES1 HES6 HEY1 HIGD1A HIP1 HIPK2 HLA-A HLA-B HLA-C HMGB2 HMGB3 HMGN2 HNRNPA0 HNRNPA1 HNRNPA2B1 HNRNPA3 HNRNPD HNRNPDL HNRNPH1 HNRNPM HNRNPR HNRNPU HOPX HSDL2 HSP90AB1 HSPB8 HSPE1 ID1 ID2 ID3 ID4 IDH1 IFI16 IFI6 IGFBP7 ILF2 INSIG1 IP6K2 ITM2B ITM2C JMJD1C JPT1 JTB JUN KCND2 KIF1B KIF3A LAMP1 LAMP2 LAMTOR2 LAPTM4A LIMA1 LIMCH1 LMO4 LRRCC1 LSAMP LSM7 MAP1B MAP2 MAP4 MARCKS MARCKSL1 MATR3 MEIS2 MEST MFF MGST1 MIF MLLT11 MORF4L2 MORN2 MPC1 MPHOSPH8 MPZL1 MRPS6 MT-ND5 MT-ND6 MTSS1 MYL6 NASP NCAM1 NETO2 NFIA NKAIN4 NKX2-2 NLRP1 NMB NME1 NME3 NONO NPAS3 NPC2 NPM1 NR2F1 NREP NSG2 NTPCR NTRK2 NUCKS1 OGFRL1 OLIG1 OLIG2 OSBPL8 PA2G4 PACC1 PALLD PBX1 PCDH17 PCSK1N PDE4DIP PDLIM3 PDLIM5 PEA15 PFDN2 PGRMC1 PHLDA1 PHYHIPL PLAAT3 PLPP3 PLPPR1 PMP2 PON2 PPIA PPP1CB PRDX1 PRDX6 PRPS1 PSAP PSMB2 PSRC1 PTMA PTN PTTG1IP QPRT RAB13 RAB29 RAB2A RAB33A RABEP1 RAN RASSF4 RBPJ RDX REV3L REXO2 RGMA RHEB RHOC RIT1 RNF19A RPAIN RPL15 RPL23A S100A10 S100B SARAF SAT1 SCD5 SCG3 SCRG1 SDCBP SELENOT SERPINE2 SESN3 SET SIRT2 SKA2 SLC1A3 SLC25A5 SLC3A2 SLC44A1 SMC3 SMIM30 SMOC1 SNRPB SNRPB2 SNRPD1 SNRPE SNX3 SNX5 SOX10 SOX11 SOX4 SOX6 SPAG16 SPARC SPARCL1 SPART SPECC1 SPON1 SPTBN1 SQLE SRI SRSF2 SRSF3 SSR2 ST3GAL5 STAT3 STMN1 SULF2 TAOK3 TCF4 TERF2IP TGFB2 TIMP3 TMED10 TMEFF2 TMEM160 TMEM255A TMEM258 TMOD1 TMSB15A TNC TNR TOMM20 TRIB2 TSC22D1 TSPAN3 TSPAN5 TTC3 TTYH1 TUBB TXN UBB UBE2I UGT8 VIM VMP1 WASF1 WASF2 WASL WLS YBX1 ZBTB20 ZCCHC17 ZFAND6 ZFP36L1 ZKSCAN1 ZMYND8

Column: 41467_2021_20892_MOESM6_ESM.xlsx-Astro_2-Unnamed_0; 41467_2021_20892_MOESM6_ESM.xlsx-Astro_2-gene
Caption: The entire list of genes can be found in Supplementary Data **1**  Supplementary Data 1
Genes (15): ATP1B1 CFC1 CKB EFNB3 GFAP GPM6B MEIS2 MT-CO2 MT-ND5 NLRP1 PCSK1N RFX4 S100B TFF3 TPPP3

Column: 41467_2021_20892_MOESM6_ESM.xlsx-Pericytes-Unnamed_0; 41467_2021_20892_MOESM6_ESM.xlsx-Pericytes-gene
Caption: The entire list of genes can be found in Supplementary Data **1**  Supplementary Data 1
Genes (87): ACTA2 ACTN1 AKAP12 ANXA5 ASPN BGN C1R C1S CALD1 CALU CCN1 CDH11 COL14A1 COL1A1 COL1A2 COL3A1 COL4A1 COL4A2 COL6A1 COL6A3 COL8A1 CRABP2 CTHRC1 DCN DEGS1 EEF1A1 ELN FAM114A1 FBLN1 FKBP7 FMOD FN1 GBP1 GPC3 GSN HLA-B IGFBP7 ISLR ITGA11 ITGB1 ITIH5 LAPTM4A LGALS1 LGALS3 LRRC17 LUM MATN2 MGP MYH11 MYL9 MYLK NR2F2 NUPR1 OGN P4HB PALLD PCOLCE PDLIM2 PPIB PPIC PTGIS RAB34 RARRES2 RGS5 RPL13A RPLP0 RPS18 S100A11 SELENOM SERPINH1 SFRP1 SOX4 SPARC SPON2 SRPX2 SSR2 TAGLN TENT5A TGFBI TIMP1 TMSB10 TMSB4X TPM1 TPM2 TPM4 TPT1 WFDC1

Column: 41467_2021_20892_MOESM7_ESM.xlsx-Supplemental_Table_2_OPC_marker-gene
Caption: sub-clusters revealed a number of differences between them (Fig. 5c, d and Supplementary Data **2**)  Supplementary Data 2
Genes (1135): ABCD3 ABHD2 ACAT1 ACAT2 ACLY ACTB ACTN2 ACYP1 ADAR ADD1 ADH5 ADK AFAP1L2 AFMID AGT AIMP2 AK2 AK3 AKIRIN1 ALAD ALDOA AMOTL2 ANAPC11 ANGPT1 ANP32B ANP32E ANXA5 ANXA6 AP1S2 AP2S1 APCDD1 APLP1 APOD APOO APP AQP4 ARFGEF3 ARHGAP11A ARHGAP12 ARHGAP5 ARK2C ARL2BP ARL3 ARL4A ARL6IP1 ARL6IP6 ARPC5 ASF1B ASIC1 ASPM ASRGL1 ATAD2 ATAD5 ATCAY ATG12 ATP1A1 ATP1B1 ATP1B2 ATP5F1D ATP5IF1 ATP5MC3 ATP5MJ ATP6AP1 ATP6V0E1 ATP6V0E2 AURKA AURKB B2M BAALC BABAM1 BAD BARD1 BAZ1B BCAN BCAS1 BCL7A BEX2 BIN1 BIRC5 BLCAP BPHL BRCA1 BRCA2 BRD3 BRD7 BTN2A2 BUB1 BUB1B BUB3 C14orf119 C1QBP C1orf21 C21orf58 CA10 CACYBP CADM2 CADM3 CADM4 CALM1 CALM2 CALR CALU CAMK2N1 CAMSAP2 CAP1 CARD19 CARHSP1 CARS1 CASP3 CBR4 CBX1 CBX5 CCDC14 CCDC167 CCDC18 CCDC34 CCDC47 CCDC77 CCDC80 CCDC85B CCNA2 CCNB1 CCNB2 CCNE2 CCP110 CCSER2 CCT5 CD200 CD24 CD59 CD63 CD9 CD99 CDC45 CDC6 CDCA2 CDCA3 CDCA4 CDCA5 CDCA7 CDCA7L CDCA8 CDK1 CDK18 CDK2 CDK2AP2 CDK5RAP2 CDK6 CDKN2C CDKN2D CDKN3 CENPC CENPE CENPF CENPH CENPK CENPL CENPM CENPN CENPU CENPW CENPX CEP135 CEP152 CEP170 CEP57 CEP78 CFAP20 CFI CHAF1A CHCHD2 CHEK1 CHEK2 CHGA CHML CHMP2A CHMP2B CHN2 CHST8 CIAO2A CIAO2B CILK1 CIP2A CISD2 CKAP2 CKAP2L CKAP5 CKB CKLF CKS1B CKS2 CLASP2 CLDN11 CLIC4 CLSPN CLU CMC2 CNN3 CNP CNPY2 CNTN1 COA1 COA3 COL11A1 COL5A3 COL9A1 COL9A3 COMMD4 COPB2 COPS3 COPS6 COPZ1 COQ2 COTL1 COX4I1 COX8A CPAP CRABP1 CRB1 CREBBP CRELD2 CRIP2 CRYL1 CSE1L CSRP2 CST3 CTDSPL2 CTNNA1 CTNNA2 CTNNAL1 CTTNBP2NL CWC22 CXADR CYP51A1 DARS1 DBF4 DBI DBP DCK DCLK2 DCTN3 DCX DCXR DDB1 DDIT4 DDX39A DECR1 DEK DEPDC1 DFFA DHCR7 DHFR DIAPH1 DIAPH3 DKK3 DLG1 DLGAP5 DLL3 DNAJB11 DNAJC1 DNAJC9 DNM3 DNMT1 DNPH1 DOCK4 DONSON DPP6 DPP7 DPYSL2 DPYSL5 DSN1 DST DSTN DTL DTNBP1 DTYMK DUSP6 DUT DYNC1LI2 DYNC2I2 DYNLL1 E2F3 ECT2 EDEM3 EDNRB EEF1A1 EEF2 EGR1 EIF2AK2 EIF2AK4 EIF3E EIF4A3 ELAVL1 ELAVL3 ELAVL4 ELF2 ELOVL5 EMC10 ENO1 ENOPH1 ENPP6 EPB41L2 EPHB1 EPN2 EPS8 ERBB3 ERCC3 ESCO1 ESCO2 ETV1 EXO1 EXOC1 EXOSC8 EXOSC9 EZH2 EZR FABP5 FABP7 FAM111A FAM111B FAM13C FAM199X FAM3C FAM89A FANCD2 FANCI FBXO11 FBXO5 FDFT1 FDPS FEN1 FERMT1 FERMT2 FEZ1 FGF12 FGFBP3 FIBIN FKBP2 FMNL2 FNBP1L FNDC3A FOS FOXM1 FRMD4A FRMD4B FTL FUS FXYD6 FYN GADD45G GALNT13 GAP43 GATM GFAP GFOD2 GGCT GGH GINS1 GINS2 GLIPR2 GLO1 GLTP GLUL GMNN GMPS GNAI1 GNAS GNB4 GNG2 GNG4 GNG5 GNG7 GNPDA1 GOLGA8A GOLGB1 GOLIM4 GPATCH4 GPC3 GPR155 GPR158 GPR17 GPR37L1 GPSM2 GPX1 GRIA2 GSPT1 GSTK1 GSTO1 GSTP1 GTF3A GTSE1 H1-2 H1-3 H1-4 H1-5 H2AC20 H2AC25 H2AC6 H2AX H2AZ1 H2AZ2 H3-3A H3-3B H4C3 HADH HADHA HADHB HAND2 HAS2 HAT1 HAUS3 HAUS6 HAUS8 HDAC2 HELLS HERPUD1 HES1 HES4 HES5 HES6 HEY1 HINT1 HINT2 HIP1 HIPK2 HIRIP3 HJURP HLA-A HLA-B HLA-C HM13 HMGB1 HMGB2 HMGB3 HMGCS1 HMGN1 HMGN2 HMGN5 HMGXB4 HMMR HNRNPA1L3 HNRNPA2B1 HNRNPA3 HNRNPD HNRNPF HNRNPL HOPX HOXB5 HOXB7 HP1BP3 HPCAL1 HPF1 HS3ST1 HSDL2 HSP90AA1 HSPA5 HSPD1 ID2 IDH2 IDH3G IDI1 IER2 IER3IP1 IFI16 IFI6 IFIT1 IFITM3 IFT20 IFT25 IGF2 IGFBP5 ILK IMPDH2 INA INSIG1 IQGAP3 ISG15 ITGAV ITGB8 ITM2C ITPR2 JADE1 JAM3 JKAMP KANK1 KCND2 KCNIP1 KCNJ16 KCTD12 KDELR1 KDM5B KHDRBS3 KIAA0408 KIDINS220 KIF11 KIF14 KIF15 KIF18A KIF20B KIF21A KIF22 KIF23 KIF2C KIF3A KIF4A KIFAP3 KIFC1 KLF6 KLHDC8A KNL1 KNSTRN KPNA2 KTN1 LAGE3 LAMA4 LAMP1 LAPTM4A LBH LCORL LDLR LEPROT LGALS3BP LHFPL6 LIG1 LIMA1 LIN9 LIX1 LMAN2 LMNB1 LMNB2 LNPK LRPAP1 LRR1 LRRC4C LRRC75A LRRCC1 LRRN1 LSAMP LSM3 LSM4 LSM5 LSS LUC7L3 LUZP2 MACROH2A1 MACROH2A2 MAD2L1 MALSU1 MANF MAP1B MAP2 MAP4K4 MAPRE1 MARCKSL1 MASP1 MASTL MATR3 MBNL1 MBP MCM10 MCM2 MCM3 MCM4 MCM5 MCM6 MCM7 MCM8 MDH2 MEA1 MELK MEST MFSD6 MGLL MGME1 MIDN MIF MIS18A MIS18BP1 MKI67 MKKS MKRN1 MLF2 MLLT11 MMAB MMD MMP16 MND1 MOB3B MOG MPZL1 MRPL21 MRPL24 MRPL47 MRPL51 MRPS18C MRPS23 MSH2 MSI2 MSMO1 MT-ATP6 MT-ATP8 MT-CO2 MT-ND2 MT-ND3 MT-ND4L MT2A MT3 MXD3 MYH10 MYL6 MYO10 MYO5A MYRF MZT1 MZT2A NASP NAV1 NAXE NCALD NCAM2 NCAPD2 NCAPD3 NCAPG NCAPG2 NCAPH NCAPH2 NDC80 NDFIP1 NDUFA5 NDUFA6 NDUFB1 NDUFB5 NDUFB8 NDUFV1 NECAP1 NEFM NEGR1 NEK2 NENF NETO2 NEU4 NFASC NFIB NIPSNAP2 NKAIN4 NKX2-2 NME3 NMNAT2 NMU NNAT NOLC1 NOP56 NREP NRM NRXN1 NSD2 NSG1 NSG2 NSL1 NSMCE4A NSRP1 NTM NTRK2 NUCB2 NUCKS1 NUDCD2 NUDT1 NUDT21 NUDT5 NUDT9 NUF2 NUP107 NUP42 NUP88 NUSAP1 NXT1 OAT ODC1 OIP5 OLFM1 OMG OPCML ORC6 OSBPL1A P2RX7 P4HB PA2G4 PACC1 PADI2 PAICS PAK3 PAPSS1 PARP1 PARP2 PBK PBRM1 PCDH11X PCDH7 PCDHGB6 PCLAF PCM1 PCMTD2 PCNA PDGFRA PDHB PDIA6 PDLIM3 PDLIM4 PDLIM5 PEA15 PEG10 PELI1 PFDN4 PFN2 PGAM1 PGM3 PGRMC1 PHF19 PHF5A PHGDH PHLDA1 PIGM PIK3R1 PIMREG PIN1 PIR PKMYT1 PKP4 PLAAT1 PLCB1 PLEKHB1 PLLP PLP1 PLPBP PLPP3 PLPPR1 PMF1 PMP2 PNKD PNRC1 PNRC2 POC1A POLA1 POLD2 POLD3 POLE3 POLR2B POLR2E PON2 PPFIBP1 PPIA PPIB PPIF PPP1CC PPP1R16B PPP1R2 PPP2R2B PPP2R5C PRADC1 PRC1 PRDX1 PRDX2 PRDX4 PRICKLE1 PRIM1 PRR11 PSAP PSAT1 PSIP1 PSMB2 PSMB8 PSMB9 PSMC3IP PSMD10 PSMD7 PSME1 PSME2 PSRC1 PTBP1 PTGDS PTGES3 PTPRE PTPRO PTRH2 PTTG1 PTTG1IP QDPR QKI RAB13 RAB31 RAB33A RACGAP1 RACK1 RAD18 RAD21 RAD51 RAD51AP1 RAMP1 RAN RANBP1 RAP2A RASGEF1B RASSF4 RB1 RBBP4 RBBP7 RBBP8 RBL1 RBM22 RBM33 RBM6 RBP1 RBPJ RDH11 RDX RECQL REEP3 RFC1 RFC2 RFC3 RFC4 RFC5 RFTN2 RGS16 RGS2 RHEB RHOA RHOC RHOQ RIMS2 RIT2 RMDN3 RMI1 RNASEH2A RNASEH2B RNASEH2C RND2 RND3 RNF13 RNF130 RPA1 RPA2 RPA3 RPH3A RPL10A RPL12 RPL13 RPL18A RPL22L1 RPL23 RPL26 RPL28 RPL34 RPL36 RPL36A RPL37 RPL39 RPL41 RPL5 RPL7 RPL8 RPL9 RPLP1 RPP30 RPS14 RPS15 RPS2 RPS27L RPS29 RPS4X RPSA2 RRM1 RRM2 RRP7A RSBN1 RSF1 RSRC1 RTKN2 RTN1 RTN4 RTRAF RUFY3 RUVBL1 S100A10 S100B SAC3D1 SAE1 SAP30BP SASS6 SAT1 SBDS SCARB2 SCCPDH SCD SCFD1 SCG2 SCG5 SCML1 SCPEP1 SCRG1 SDCBP SDF2L1 SDF4 SDHD SEC11C SELENOT SEMA4D SEMA5A SEMA5B SEMA6D SERINC1 SERINC5 SERPINE2 SFPQ SFSWAP SFT2D1 SGCD SGK1 SGO1 SGO2 SH3BGRL SH3KBP1 SHCBP1 SHISA9 SIRT2 SIVA1 SKA1 SKA3 SKIC8 SKIL SLBP SLC1A1 SLC25A1 SLC25A11 SLC25A3 SLC25A5 SLC39A1 SLC44A1 SLF1 SLU7 SMAD5 SMARCE1 SMC1A SMC2 SMC3 SMC4 SMC5 SMC6 SMCHD1 SMIM18 SMIM20 SMIM8 SMOC1 SMS SNRPB SNRPG SNU13 SNX10 SNX22 SOX10 SOX11 SOX4 SOX6 SOX9 SPAG5 SPAG9 SPARC SPATA6 SPC24 SPC25 SPDL1 SPTBN1 SRCIN1 SREBF2 SRI SRPRA SRRM3 SRRT SRSF10 SRSF2 SRSF3 SRSF7 SRSF9 SSRP1 ST3GAL5 ST8SIA5 STARD7 STAT1 STAU1 STMN1 STMN2 STMN4 STRN STX4 SULF2 SUPT16H SUZ12 SVIP SYF2 SYNE2 SYT4 TACC3 TAF5 TAGLN3 TALDO1 TAP1 TCEAL9 TCF12 TCF7L2 TECR TERF2IP TEX30 TGS1 THSD7A TIMELESS TIMM13 TIMM9 TIMP1 TIMP2 TIMP3 TK1 TM4SF1 TM7SF2 TM7SF3 TMCC3 TMED4 TMEFF2 TMEM106C TMEM108 TMEM123 TMEM128 TMEM14B TMEM163 TMEM205 TMEM237 TMEM258 TMEM35A TMEM41B TMEM59 TMEM63A TMEM97 TMOD1 TMPO TMSB10 TMSB15A TMSB4X TMTC4 TMX1 TNFRSF21 TNR TNRC6A TNS2 TNS3 TOP2A TOPBP1 TOX TOX3 TOX4 TPI1 TPM4 TPX2 TRAF3IP2 TRAF4 TRIAP1 TRIB2 TRIM2 TRIM9 TRIO TRIP11 TRIP13 TROAP TSC22D4 TSPO TTC3 TTK TUBA1A TUBA1B TUBB TUBB2B TUBB4B TUBB6 TUBG1 TXNIP TYMS UBE2C UBE2F UBE2G1 UBE2T UBR7 UBXN1 UCHL5 UGT8 UHRF1 UNG UQCRFS1 USP1 USP34 VBP1 VCAN VDAC1 VDAC3 VIM VPS13C VPS26A VPS29 VRK1 WASF1 WASF3 WASL WBP11 WDHD1 WDR76 WLS WSB1 WSCD1 WWTR1 XRCC2 YEATS4 YWHAG YWHAH YY1 ZBTB20 ZC3H7A ZCCHC24 ZEB2 ZFP36L2 ZFYVE16 ZGRF1 ZKSCAN1 ZMYND8 ZNF488 ZNF608 ZNF714 ZWILCH ZWINT
